Paper: PMC10182097
Source: Rummagene, which extracts columns of genes from supplementary tables. Genes are given as human symbols even where the study used another organism, and not in the table's order.

Column: 41398_2023_2453_MOESM2_ESM.xlsx-Index-Index_of_Supplementary_Tables_ST1-22
Caption: (lack of) Premeditation, (lack of) Perseverance, Positive Urgency, Negative Urgency, and Sensation Seeking; Table **S1**  Supplementary Tables
Genes (14): ST13 SDCBP ST18 CADM1 RECK ST14 CDK2AP1 CRYBG1 IL24 MMP11 DENND2B KLF6 ST7 CD82

Column: 41398_2023_2453_MOESM2_ESM.xlsx-S10-Unnamed_1; 41398_2023_2453_MOESM2_ESM.xlsx-S10-Unnamed_10
Caption: (lack of) Premeditation, (lack of) Perseverance, Positive Urgency, Negative Urgency, and Sensation Seeking; Table **S1**  Supplementary Tables
Genes (57): MSRA RP1L1 FDFT1 SULT1A1 ASH1L PKLR HCN3 CCDC171 USP28 SIM1 VAMP2 CADM2 SGCZ STH MAMDC2 TCF4 KDM4A OSGIN1 PTPRF CLK2 KDM1B LAMA2 PHF12 KANSL1 GAL3ST3 PDE4B LONRF2 ZFP82 GRM3 ST3GAL3 GATA4 SND1 SORCS3 SEMA6D NCAM1 SCAMP3 FADS1 CRHR1 MTMR9 FADS2 GBA1 FDPS ERI1 MAPT DCDC1 SEZ6 CELF2 XKR6 MFHAS1 CBX1 BLK SPPL2C RXFP1 ENTREP3 NFE2L1 FAM167A SNX11
